Paper: PMC5040556
Source: Rummagene, which extracts columns of genes from supplementary tables. Genes are given as human symbols even where the study used another organism, and not in the table's order.

Column: elife-15292-supp1.docx-0-Unnamed_0
Caption: involved studying movements of the phantom and intact hands, across two scanning sessions (see **Supplementary file 1**)  Runs acquired for each participant. DOI: http://dx.doi.org/10.7554/eLife.15292.014
Genes (8): C12orf57 C2 C3 C4A C5 C6 C7 C9
